Paper: PMC4658562
Gene lists read by software from the paper's tables and supplementary files (Rummagene). Names were converted to human gene symbols, whatever the organism studied; row order is not kept.

Column: srep17262-s3.xls-Sheet1-Supplementary_Dataset_3_The_PSGs_list_in_zokor_lineage
Caption: Supplementary Dataset 3
Genes (339): PLEKHG1 BORA GCC2 SPOCK2 OGT IL2RB HEXD CFAP418 C4A RSF1 MEP1B ALPK2 MIS18BP1 GRB10 RLBP1 EXOSC2 PKN2 PODXL FGA SRRM2 KAT6A GAPVD1 TRMO TEP1 MTCL2 P4HA3 AKR1A1 GPRIN3 CCNA2 FBXO7 DZIP3 SETD4 GZF1 ALKBH4 TMEM259 TNS1 AGAP2 STXBP5 SLC26A7 DENND5A CDS2 XIRP2 RIPOR1 RHCG EVC2 PHF3 PQBP1 CALU HARS1 LAG3 MGP RFT1 MRPS15 GXYLT1 LBH ARID3B TYR FCGR3A RABEP1 ITGB4 H6PD RNF43 COMMD10 FNBP1L DDX56 SLC27A4 SLURP1 FMNL3 KMT2C MARS1 ITGAX ZNF598 RPAP1 ABI3BP METTL18 TRIP12 SRGAP3 COX18 A3GALT2 GLG1 ATG4D FLNC NETO2 LACTB ARHGAP29 EEF2 STRA6 RALGAPA2 DLG5 SLC34A2 POU2AF1 MYH9 SPINT1 TRAPPC8 MYBPC3 BSG SFRP4 HIF3A GCLM HOXB2 LRRN4 NAF1 KCNJ16 MTG2 LMF2 SYDE2 SPEN BLTP1 COBLL1 TTC27 LRRC24 RAVER1 RBM28 GPN2 IGSF8 KIRREL2 SGTB NAV1 GNG7 BRPF1 GAMT JAML CDC42EP1 PPP6R3 KDM4C MYO9A SLC27A5 NECTIN2 SS18L2 NPR2 CPSF1 ABCB8 NCKAP5L ATOSA NSMF AKR1B1 DUSP18 RNF31 PLPP3 RMDN2 DDX24 MPEG1 NFXL1 HSD17B4 ARPIN REST NOL6 ENGASE INAVA SFI1 PNPT1 PSMF1 CD300LF GAB2 ADAMTS1 ADD2 GPD2 LYAR GOLGA3 ZNF507 NOD1 MNS1 AKAP5 NDUFAF7 EARS2 ADGRF5 NRG2 URB1 DRC11 CSF2RB ATP11C SRRM4 SLC25A42 MSR1 RFTN1 HLX TTF2 LIPA VWA2 ZZEF1 PAFAH2 CFAP65 EXOC3L1 TUT1 OSCP1 B4GALNT2 CCDC40 APMAP LGALS2 TINF2 TAF11 DZANK1 RIPK1 GGT1 PIK3IP1 WDTC1 CUEDC1 ZNF366 BCKDK PLIN2 PHLDB2 SCRN3 NKG7 SH3BP5 CAVIN1 PCDH8 CYB561 ECHDC2 USP48 ZER1 MCM2 VPS9D1 RXFP3 TRIM8 KDM7A MYLK CCDC107 PLEKHA1 FRY IGF2R SUCLG1 GOLGA2 EPHA1 LATS1 MGAT4C HBP1 CCDC157 SFTPA2 LZTFL1 CD72 CHST10 P3H1 ELP2 HAS1 TNKS HCN3 ABRAXAS2 KHDC4 OXCT1 FNDC3B UQCRFS1 CLTRN TMEM201 MCAM OSBPL1A MSTO1 PRMT2IP SLC30A5 KIF12 WDR19 NOB1 ZBTB7C NPC1L1 SEC16A BRD8 SLC30A3 PIGR DCLRE1C PHF13 PRCP TLR4 DNAJC10 COQ5 HPS4 HHIP ACOD1 TRAF5 TMEM175 TAMM41 HAUS6 GPKOW ZNF275 CMKLR1 C11orf16 MSTN CPT1C CYSLTR2 TM7SF2 AP2A1 MPPE1 PPIL6 ITGA3 USP54 SEC24B RNASEL DNAAF3 MAPK8IP3 CD53 AMZ2 GUF1 LDLRAP1 PTPN23 TBX18 COL22A1 FAM135B MYO10 ENO4 IFNGR1 KIF13A CDR2L KIF27 ST3GAL6 RSPH3 USP28 RPS6KC1 ZNF185 F5 PASK PARD6B HAUS8 DTWD2 SHPK SZT2 OMA1 MMUT TSSC4 DTX2 SLU7 MAG RECQL4 CARF TRIOBP ZNF592 LPP KIF26B CDKN2AIP UNC5A MRPS18C EFL1 FTCD DHDH WDR44 RAF1 ANGPTL3 MPDZ KDM1B ARHGEF40 APTX DCPS

Column: srep17262-s5.xls-Sheet1-Supplementary_Dataset_5_The_summary_of_PEGs_in_zokor_and_naked_mole_rat_lineages
Caption: Supplementary Dataset 5
Genes (760): OTOF CPB2 ABCC4 TRDMT1 ABCB6 THAP7 TSHZ2 LRWD1 RBKS ZNF142 ALS2CL TOPORS DMGDH ZNF804A LRAT GTF3C1 TINF2 C11orf16 MOSPD2 AHCTF1 SEMA5B TMEM150A CD19 MATN3 ARSL GPALPP1 MRPS15 C5 ADAMTSL1 DISP1 DNAJC13 PLA2G4A ADAMTS2 USP8 NADK XPO6 COL5A2 HOGA1 HAUS6 PLTP DNAJC22 CFH TNS4 MAML1 AFF1 RABGEF1 CASKIN2 ITGB3BP PALB2 STOX1 ADAT1 LRIT1 AP3D1 ASNSD1 CERK SLC16A13 ZC3H7B DUSP3 AFTPH ACSF2 SEC16A CSMD1 SIRT1 NLRX1 RARRES2 ACOX1 ITGA8 LIG3 ITGA6 CUL7 VIRMA SCARB1 CCSER2 SANBR ITPKC DMAC2 DHPS SERTAD4 NKG7 TET3 DNMT1 PLVAP SPOCK3 VSIR DNAJC14 IVD IGFBP5 BSCL2 EPYC TANGO6 FAAP100 POGZ DPM3 ZNF395 LRRC40 TIAM1 LTN1 NFASC PIMREG GORAB SRRM2 KAT6A SLC12A1 PRMT2IP TGFBR3 ATXN7 CELSR2 SLC1A5 LAMC1 LRBA MET ZC3H6 CPXM1 CRYBG3 MEAK7 RWDD2A SIRT2 FAM204A IFNLR1 CCDC17 TRIP11 ACADSB REST CASP8 AFDN QRSL1 QTRT2 SYTL5 SERPINA6 POLR1B NCKAP5L POLRMT COLEC11 SEC31A HIVEP3 ALKBH8 GPR37L1 URB1 RIN1 ITGB4 PBXIP1 LEPR TMEM109 NLRC4 KIF1B PUM2 CCDC9B DNASE2 ZFAND1 FASN DSP MOCS1 FHIP2B SH3TC2 GDA ARHGAP21 SMAP1 STYXL2 ARHGAP6 BAAT SPATS2L NEIL2 RAI14 RABEP2 HELQ CAP1 ALMS1 ITGAX PLAGL1 SLC30A2 GLRX SORBS2 MYBPC3 PINK1 PSMD5 SEMA4A ASNS LRCH3 PROCR WASHC4 SIL1 USP6NL JMJD1C IQCB1 SERINC5 AJUBA ARHGEF3 WDR11 ZC3H3 DSC2 MTTP CROCC SLC4A9 FKBP15 TEP1 FNBP1L MAPKBP1 CHI3L1 PHRF1 BCO2 LARP1 TBXAS1 ARHGEF25 LRP2 SLC16A5 PKD1 ACY1 CKAP5 STAB2 TSPAN2 PPM1D ACOX3 PRDM2 KLHL42 AIFM1 ZNF750 TUT1 MTMR4 MATN4 PHKG2 ADAM9 IFT81 QPRT COBL BSN C2CD3 MIEF2 SEMA7A MECOM ST14 ERICH3 EHBP1 OLFML2B IGSF1 CSF1 METAP1 SSRP1 CEP131 WHRN RPS6KC1 CFAP119 SLC14A2 GCC2 LRRK1 RFC1 PRUNE1 DHX57 RTN4R F5 CDON MRPL40 KIFBP GET1 PREPL XIAP IL6ST RANGAP1 SACK1F DOCK6 SPEN PLA2G3 DAP3 CD44 ETAA1 SGIP1 KIF19 SLC12A9 TNFAIP2 COL16A1 NCAPD3 ADD2 UBXN6 MISP PPP1R2 SPINDOC IPCEF1 ATP13A4 APOE RIDA DOP1A AVL9 SLC38A11 MTO1 MYO5B TIFA ENPP2 ADGRF5 PPFIBP2 TMEM200C NOP14 EPAS1 CMBL TRAP1 MAN2B1 PLXND1 AKAP1 ANKRD35 NLRP3 PTPRR NADK2 SLC30A5 IRS1 MYOM3 ECH1 LAD1 EVC RHBDD1 UTRN RNF214 SLF2 F13B EEF1D RTTN LAP3 CCDC181 ZNF277 NHERF2 PDGFRA IARS2 MEF2D PLD4 GLDN SLC3A2 DNAI7 GALC NDUFB8 FAM13C WNK1 SYNE2 ALG8 MCM3AP OBI1 GABRP PRMT3 MFAP3 HCAR2 PITPNM1 TBL1XR1 ZZEF1 URB2 MSR1 REG3G HERC1 TM9SF1 CEP72 UMPS SREBF1 C4A YJU2 RAD1 FAM184B IL10RB PPP1R3A STIM1 EPS15 EPB41L4A CDC25B RETSAT TRIT1 FGF21 ZC3H11A CLCC1 KIF17 RBM6 METTL13 PLEKHG5 SLC49A3 RAB32 TASOR2 MCEE TMEM201 SUCLG1 MAP1A ANKRD16 WWP2 SEMA4C PMS2 MTMR12 RSAD2 SP4 SUOX EEA1 CALCB PTCH1 RUFY1 PCDH12 VASN SVEP1 TSLIG3B GRWD1 NRDE2 PSMD1 EXOC2 AGRN LYVE1 POGK LAMB3 STING1 SH3RF2 BROX RLF PTGR3 GPN1 UBAP2L EIF2D ADI1 TALDO1 VPS18 CIITA PPP1R12A SYNE3 PADI2 RECQL5 FLVCR2 VPS37A MMAA RNF111 NFATC2IP GLB1L PCNX1 NIPBL EML6 MYO9A RBM43 STARD3 CEP68 MUTYH IST1 IL1RN KCNJ13 SPAG1 CDHR5 LAMA3 TTI1 CCDC32 ZNF641 EVPL ARHGAP18 DNTTIP1 FBXO38 BCAR3 CHRD FMO5 GAS2L2 RAD17 SYT12 GJA4 HELZ KIAA1217 ZNF831 JHY RERGL SPICE1 AKAP6 FNDC3B RNF180 IL17RC CUEDC1 CLIP1 TTC17 UNC93A DGCR8 DGKE MYSM1 NUDT3 PTCD1 EFCAB7 MAG HABP2 CEP57L1 SLC31A1 TMPRSS2 NDUFAF3 CRHBP RARS2 FOCAD HPR NR1D2 PFDN4 IGF2BP2 RUSC2 GLOD4 TMEM132A TTC27 TRAPPC8 TBCB NSD3 BAG5 HOOK2 ESF1 JCAD MPHOSPH10 E2F8 C11orf24 SUCO APOB ADGRF1 SHC1 HMGCL SLC38A10 GTPBP4 TTF2 PLCE1 HERC3 MRPL44 VSTM4 LYZ XIRP2 CCAR2 PTPN6 PPM1K TMEM130 PHLPP1 ZCCHC18 NCAPD2 SLC5A6 GGT6 ASAP1 CD53 CYP17A1 SYNE1 SLC22A8 TFEC BNC2 ITGA2B ITGA11 HTR4 RRP1 TFAM WWC3 LIPC SLC25A47 SMOX ENGASE SRFBP1 FGB ANKEF1 ICAM5 CCDC40 HSD17B12 TRMT2A UNC13D N4BP2 NPHP4 UTP25 PHF3 ASXL2 NOCT NIBAN1 NAV2 KDR ZMYM2 PIGR ZFP36 ABCB7 AIFM2 AK7 ADAR ZNF335 NAT10 TCEANC2 IL22RA1 STRBP CYB5R1 NRROS IL17RD KIF20B ZFYVE9 GP1BA WDR73 XRCC5 AKAP3 SUGP2 LAMA2 ACAA2 NCKAP5 SPRED1 DCLK2 HOXC10 ZNF106 ADAMTSL4 EPC2 PENK TMEM154 ARFGEF1 NHS HTT FRYL CIAO3 AKAP9 PTGES2 OTUD4 RSF1 LMF2 STEAP1 SLC29A1 PLEKHO1 ACSL3 MAST4 APEH SORBS3 SYT17 GPC5 AGBL5 GP2 CRB1 ARHGEF40 ANKS6 KLHL27 SNX16 ECI1 MEPE TTC38 PCARE ARAP1 ACTB AGFG1 ZFYVE26 SLC26A11 DUS3L TBC1D9B RRP8 ANXA3 C14orf93 CYP4V2 COX15 HGF PPHLN1 KBTBD3 SMPD3 ZNFX1 PMPCA MYLK PLEKHG2 MLH3 PLA2G1B F10 PAPSS2 CDK12 FCHSD1 EVC2 KCNH3 VPS13D SLC6A2 RIPK4 B3GNT8 SLC34A1 SLC23A3 MOGS SGTA NET1 UNC45B C3 HAL ODF2L GABRA3 PPAN TCOF1 DUS4L GOLGB1 SLC38A7 MTUS1 MTSS1 COG5 NPC1L1 MMRN2 INCENP FBXO5 USP37 ITGA4 NOP53 ATP13A2 SLC38A6 DHODH HOOK1 MFRP LIPG PLEKHM1 TACSTD2 NUDT13 CAMSAP1 BPHL TBC1D2 NSUN4 RNF112 DPP3 ADGRG6 ADGRA2 MCM9 PEX13 ESPL1 CIPC GNL3 MSH3 RFTN1 ABHD18 NPHS2 UNC93B1 CEP350 KDM8 IL12RB2 PAOX EHHADH INTS7 SEMA4G SLC45A1 VPS51 PLCD1 SPATA7 KRT80 TRAPPC11 CCNYL1 SLC30A10 PHKB APPL1 PPP1R13B AQP9 KLHL33 FN1 URGCP PYROXD2 LIFR RREB1 PCLAF RAB3GAP1 SLC27A5 TACC1 THPO USP35 PER2 ATP6V0C ARSA PRPH POLR1A SLC1A7 RHEBL1 ANKS1A PXYLP1 C11orf42 SIGLEC1 KCNE3 MAMDC2 CCNT1 PARP12 GTF2H3 KIF27 CCDC102A USF3 TAF4B ITGAL DACT2 ANKRD11 PRIMPOL CFAP97 MELTF CLSPN JADE2 WDR1 NIN PDE3B
